Paper: PMC12686511
Source: Rummagene, which extracts columns of genes from supplementary tables. Genes are given as human symbols even where the study used another organism, and not in the table's order.

Column: 12276_2025_Article_1584.nxml-Table_1-Molecules
Genes (20): SIRT1, TNF, RICTOR, IGBP1, TEAD1, IRF2BP2, DDX5, CPT1B, CITED2, KDM5A, PPARGC1A, TFRC, IFNG, IL33, ZHX2, SPI1, CAB39L, GFER, NFKB1, CLCF1
